Paper: PMC9991458
Source: Rummagene, which extracts columns of genes from supplementary tables. Genes are given as human symbols even where the study used another organism, and not in the table's order.

Column: pgad011.nxml--Primer
Caption: Tissues were flash frozen after 1**4**  Primers used in the studyGAPDHANPBNPMYH7FHL1GATA4
Genes (6): FHL1 GAPDH GATA4 MYH7 NPPA NPPB
